Paper: PMC8830420 (part 4 of 4)
Gene lists read by software from the paper's tables and supplementary files (Rummagene). Names were converted to human gene symbols, whatever the organism studied; row order is not kept.

Column: 41388_2021_2123_MOESM6_ESM.xlsx-Spreadsheet_4-Unnamed_21
Caption: by GSE1 only in DMSO condition” and “GSE1- bound regions only upon MC2580” (Table **S5**)  Table S5
Genes (1043): CCT6B, ANKS1A, MYH9, NEURL1, NACC2, CA6, RSRC2, ABCA2, HVCN1, GPAM, SYMPK, SPECC1, ARHGEF33, IKZF1, ZNF318, NRXN2, GALNT6, FSCN1, NDST1, RTN4, LGMN, TPST1, AKIRIN2, KIF26B, FLT1, GRK2, LGALS3, ESD, ARID3B, DAP, CCDC57, CCR3, DNAJA1, HTRA3, SIGLEC9, PDGFB, GRID1, PLCB1, SMAD7, RCL1, SEMA3G, RNF144A, SUN1, SORL1, IL17RA, TFAP2C, VEGFA, KLF4, LST1, PDHX, DUS2, TRIP4, GTF2IRD2B, EXT1, UPP1, EFHC2, FLRT1, MICU1, SOCS3, HIP1, LMNA, ZC3H18, ATG101, RASA3, ID1, CAMKMT, COL26A1, MEPE, USP20, MBD5, BRI3, FOXN3, DENND3, C6orf118, IRX5, ZNRF1, FGD2, NIBAN2, SLC2A9, ZNF121, ZNF821, CXCR3, PLCB2, STIP1, PI16, SND1, ATG13, NRG3, ARHGAP26, RIC8B, MAP3K8, BLM, FAR2, MPO, LHPP, TNS3, FMNL1, RBM47, PARVG, MARCO, IQGAP2, LRRC20, GNB5, TNXB, BMERB1, PLXNC1, PTPRCAP, FIGNL1, PARVB, AAK1, ZNF716, CCDC88C, XYLT1, CYTH4, SUGCT, CAMK1D, RFFL, TMEM121B, GPR141, RASSF3, RASSF8, RAPH1, TOX2, EPS15L1, CST3, CUX1, DRC7, TXN2, TRAFD1, DYRK1A, THSD7B, UBE2H, CDC42EP3, CCDC33, RAB43, GHRL, CLDN9, TGFA, TSPAN3, CD86, IL20RA, TMEM44, SLC60A1, GLI3, ATXN1, NTRK2, SPNS3, COL15A1, DMWD, JAK2, CCL20, PTEN, SPN, PTGIS, IGFL1, LARP4B, DRC10, SASH1, KCNJ12, KCNH2, TMEM154, MOB3B, MORN3, MEF2A, CCNL1, PLEK, PCGF3, DNAI7, CD36, MBNL2, PRDM11, CHST12, RGS3, PNMA8B, BPI, FAM9C, PAX3, ST8SIA1, PITPNM2, SV2B, TNFRSF10C, DTX1, ELK3, MCMBP, R3HCC1L, ZEB2, SLC12A3, WDR86, SIGLECL1, SBF1, TRIM24, FOSL2, POMP, ZNF592, PNP, CD248, TBC1D1, RAB31, B3GNT2, TEX26, SREBF1, LRRK2, SCARB1, FRA10AC1, ANKDD1A, NAA16, CCL2, SYTL3, TLE3, ARHGEF12, CALR, NECTIN4, YWHAG, PAK1, KCNV2, SYTL1, NAV3, MAD1L1, ZCWPW1, ADRB1, IL1RN, AFAP1, STXBP2, DRAXIN, GNA12, OTULIN, MS4A3, ACAD10, PRKAG2, RXRG, PLEKHG7, ADGRE2, PLAAT5, RNASE1, PLEKHO2, RIN2, PIM1, FGL1, UNC13B, KDM2A, BRI3BP, ATF7IP, NDRG1, BCAR3, CMKLR1, EFCC1, NEDD9, LYPD6B, DCPS, TMEM230, ALOX5AP, SPON1, TDRD9, RHOB, NFE2L2, IL37, PKM, DIP2C, ME1, HRH1, GAB2, GHDC, RBPJ, DOCK8, PRDM7, IGFL4, SPACA1, LHFPL6, PPM1H, GATA2, DHCR24, ADAM22, DNAH17, B4GALNT3, GHITM, ZNF627, KNTC1, IRF5, ACSL1, MARCHF8, FGFR1, SEMA5B, SPRY2, ARAP2, GFI1, TSPAN32, ETV6, PKHD1, TMCC3, IL33, DGKH, SLC14A1, KCTD6, COMMD1, ATG9A, MYCBP2, SERPINB6, CCDC91, IGF2R, PTGES, CXXC5, SLC18A1, HDC, ANGPT1, EGR3, STK17B, MMP9, ABTB2, PTGES3, SYNGR1, RASSF4, ADAMTSL1, PCSK6, PIGU, WNT5B, MIGA2, CLMB, LYRM1, CACNB4, MYB, IFRD1, DOCK9, HIF3A, NEK6, FOXS1, FOXN2, OSBPL5, UBAP2, ROR2, MGMT, CYP26B1, CYP2W1, CRACDL, ERMP1, UBASH3B, PPP1R16B, UBAP1, TIPE3, BNC2, C12orf43, NAMPT, PGM2, MLANA, ATG7, MMP7, LMTK2, MGRN1, PTPN3, ALDH1A2, DBNDD1, ATE1, SH2B3, CPSF4L, KLHL42, LAT2, MARK3, INPP5A, LILRB3, CIROZ, SYT12, DAGLA, P2RX7, CAT, MLNR, EVPLL, EEPD1, MAS1L, GRIFIN, MMP17, ILF3, RHOH, WNT6, QKI, SNTB2, PROS1, TMC3, CRK, SIGLEC8, VLDLR, PTPN1, CNR2, NFATC1, TAMALIN, OR2Z1, PPCDC, AHNAK, CAMKK2, CXCR4, COL13A1, POU2F3, PTPRN2, RFC1, ZNF317, ZNF365, PLD3, CNTLN, RGS2, FBN3, NLRC5, TMEM217, JAG1, DBNL, DNAJB6, SERINC5, N4BP2, VIM, KIF21B, STAT6, SYNJ2, TSPAN18, GPT2, MAP3K1, MLLT3, RIN1, SLC43A3, KANK1, ATP2B1, FEZ1, DUSP10, IQGAP3, ADPRHL1, SULF2, NFKBIA, ATP2C1, TMC1, GTSF1L, NUP210L, KCNG1, SMC3, LONRF2, DYSF, DGKQ, USP6NL, APOD, MYLIP, TRPM2, CPNE5, KCTD12, ADAMTS2, OAZ1, ZNF341, CTCFL, STK38L, TBPL1, RBMS1, FOXO1, AMN1, TK2, PITPNC1, NRCAM, TGFB2, ATOSB, MPZL3, PRR5L, ANKH, APOH, CDKN2D, CNIH3, RPS6KA2, MYRF, MSN, CHGB, XYLB, FLOT1, FCHSD2, R3HCC1, PTK2, SEPHS2, CPAMD8, LHX6, DUSP5, DNAAF9, FGF2, SPIDR, SLC25A3, MBP, MAFB, NOD1, FGF21, RALGPS1, INTS1, SYT2, MYO18A, C11orf24, C6orf52, SLC24A2, USP12, ORAI2, WDFY4, DGKZ, ZHX3, AMZ1, CCDC97, PTGER4, MCTP2, KCTD7, ATG16L2, CD1A, SLC7A10, RBM19, TCF12, DIAPH1, PIK3C2B, NFX1, CYBB, EDDM13, SYPL1, PTK2B, MAEA, AGAP1, ZFYVE28, TAFA5, COMMD7, SCRG1, TESC, FTO, ZBTB16, ITGAD, DHRS12, INPP5D, TPCN1, OLIG3, STAB1, ZFP36L1, CLEC4M, APTX, MYEOV, C2CD2, TAS2R40, C12orf71, STAT3, SAXO6, SLC36A1, SMIM29, HHEX, MFAP4, TACC2, RBAK, TMEM272, SLC51A, THOC1, RAB3D, ABR, ZNF266, TMEM116, GMCL2, ESF1, ENPEP, IL10RA, LIMD1, DDX52, DLEU7, CDA, AIM2, PECAM1, SCPEP1, MARF1, PHC2, PRKCZ, TATDN2, PTPN14, C9orf72, ABCB10, RTN4R, IGFL2, SMCO2, C1QTNF7, PSAP, C11orf86, CDH22, PLCL1, HTRA1, NOSIP, DBI, GET1, CHAT, KLHL29, ADAMTS15, IER2, MCM3, SRGN, SNED1, TMEM72, RUNX1, PEMT, CFLAR, TMEM243, TLR9, LIPM, CTAGE1, MAN1C1, DNAH14, TMEM74, DIS3L2, KRT7, GNG2, CYTL1, MB, ETFBKMT, RCN1, TNFRSF14, ARL5C, VCAN, TDRD15, NUDT7, TSPAN16, ZNF532, RSPO1, ITGA6, COQ2, GAS7, ANTXRL, TMEM53, RBM20, SLC37A3, HLA-E, PDE6H, RXRA, SEMA4D, GDF10, SMIM14, CYP27A1, MVB12B, TPM4, OSR1, SRC, STXBP5, CALHM3, BLTP3B, ADAM8, URGCP, CHST11, SPRY4, PLXDC1, CD47, ADGRG5, GNAI2, RCN3, LAPTM5, PREX1, PPP3R2, CPPED1, UNCX, CUX2, ETS1, DOP1B, SH3BP5, SLC75A1, P2RY2, ARHGEF18, GON4L, GABBR2, MLXIPL, EPHA10, GCNT1, POLR1A, UPK3A, ANKRD7, LGSN, STX2, TCF7L2, ADD3, KDM7A, GNG4, PLA2G4A, FLNC, ADAMTS17, EDN3, ITGA11, ITM2C, MRPL33, RGS6, C2CD5, PNKD, LASP1, E2F1, POC1B, GRIK4, EPHB4, SH3BP5L, IGF2BP3, HPCAL1, LCP1, RBMS2, WDR1, SRD5A1, CCDC71L, GTF2I, CFAP61, RNF166, TNRC18, LTA4H, NFIB, REPS2, GALM, MAP1LC3B2, STARD9, SLC1A1, CHCHD6, SLCO4A1, GTF2IRD1, IL17RE, RAD50, CRTAM, CTNNA1, LOXL4, RRP12, SDC3, ACTL7B, CMAS, KDSR, DRC1, LGR6, C2orf42, FLT3, XDH, STK10, TET1, TRIM8, TRIB1, NECTIN1, BLOC1S4, CTTNBP2, SMIM20, CPQ, TBC1D14, SPCS1, DMAC1, ANAPC5, ZNRF3, ZNF706, KREMEN1, ZNRF2, NMUR1, FLT4, JAML, ASXL2, ARSG, JAKMIP1, DESI1, HK2, PLD1, SPRY1, ACER2, EMC8, CCNI, CRTC3, RYR1, NKG7, SSPN, IQSEC1, HAAO, MICALL2, LITAF, OTULINL, CHD7, ARHGAP4, KSR1, HSH2D, ATP6V1G2, C1QTNF4, TENT5A, LRRC8D, FNDC11, STING1, HS3ST1, NOPCHAP1, RARB, XXYLT1, GRB10, BCL3, CSF1R, CAPZA3, ANXA11, EPHA2, ZDHHC19, AHI1, HNRNPLL, PLCG2, ADORA2B, COPB1, EMP1, FBRSL1, RALGAPA2, PTCH1, STK24, KIAA0232, WT1, GLDC, GPALPP1, PLIN2, RREB1, ACVR1B, FMNL2, OVCH1, MAGEF1, INPP5F, POR, FOXN4, LCP2, CYTH3, GSAP, SMIM30, MGAT4B, GCGR, FADS3, QPRT, ALDH2, TNFRSF4, PTX3, ELF1, EEIG1, KIAA1755, NCOR2, PNRC1, SLC13A5, WNT10A, ZNF33A, STIM2, OR7E24, AP5B1, OCSTAMP, SLC47A1, GALNS, TRIM55, CD6, SRXN1, LIG3, ANK2, SMPD3, FRG2B, MICAL2, AEBP2, RPS6, GRK5, COL10A1, SLC35F6, ZCCHC24, ANAPC7, ZMIZ1, PRMT2IP, NOVA2, LMNTD1, PXN, PHACTR3, CTTN, PHF19, ADGRF3, CD58, KCNAB2, JARID2, PLXND1, TPTE, DUSP6, TSKU, AFG1L, LATS2, GLIS3, HTR3E, DMRT1, SLC9A8, ATP13A2, RD3, PCIF1, CLIC5, PDCD1, KDM4C, TRPM4, TARP, PDXK, SKI, CORO1A, SH3BP2, HAL, PRLHR, SPACA9, PIK3AP1, CD38, CASS4, AXIN1, ARAP1, ETNK1, COX4I1, CYP27C1, GPR12, SLC39A10, PHACTR1, TJP1, RELL1, PAPOLG, SLC26A11, SGMS1, RNF130, NRGN, AUTS2, KLF2, CMIP, TMCC2, CDC42EP4, MYL10, USP3, ANK1, CYBA, HECW2, SYN3, NIBAN3, TOR1AIP2, VRK1, TOM1L2, FOXO3, C20orf203, DTHD1, MAP7, ST3GAL2, ARHGAP22, AHRR, ETV1, CCND3, PPARGC1A, FAM156B, EGFLAM, PBX1, MEOX1, ZFHX3, TMEM131L, CDCA7, PPP1R35, CLEC17A, DGKI, AK9, MARCHF2, ITGB2, SMARCA2, KANK3, LRRC25, ST3GAL4, EHD1, NPBWR2, SNAI1, AIFM2, AGTPBP1, ZSCAN25, SIGLEC7, METRNL, KIAA0513, HSPB1, TFEB, ADCY7, USP48, METTL9, SATB2, TGM3, MKLN1, RPS6KA1, MAGEB16, RFX3, PLAUR, RGSL1, PPP2R2D, SIK3, DOCK10, CLIP2, BAHCC1, PDCD1LG2, COA8, CRISPLD2, SSBP3, GSR, DAG1, PTMA, VSIR, FBXL4, TBC1D8, RPN1, CCDC112, STAC2, TFAP2A, FGF6, GSE1, SSH1, DDIT4, SPDYE3, SLCO1C1, NOS3, IRF2BP1, THY1, AMPD3, AKR1A1, LRMDA, EFNB2, RAB5B, NR5A2, COX7A2L, AGPAT4, GINS3, MRPS18A, PADI2, TADA2B, RILPL1, EHF, GYPC, RNLS, GARNL3, CORO1C, LYST, HS6ST1, ARIH2, TMEM18, AP4S1, CWH43, ACTB, CERS4, GYS2, PTP4A2, KIFBP, CUEDC1, RAI1, SH2B2, MAP3K14, DCAF12, ARHGAP23, FGFR3, BCL2L14, KMT2E, ITGA4, FNDC3B, SERPINE1, CTDP1, PLEKHA5, TEX30, LAMP3, RAB37, AGTRAP, SPON2, FCGR2A, ARHGAP25, ALKBH3, IRS1, CBL, PRDM1, SGSM1, ARHGEF2, TNFRSF18
